Paper: PMC5301421
Source: Rummagene, which extracts columns of genes from supplementary tables. Genes are given as human symbols even where the study used another organism, and not in the table's order.

Column: 12967_2017_1136_MOESM2_ESM.docx-0-Biomarker
Genes (6): ATP5IF1, GAPDH, GPD1, LDHA, PKM, PYGM
